Paper: PMC2754743
Gene lists read by software from the paper's tables and supplementary files (Rummagene). Names were converted to human gene symbols, whatever the organism studied; row order is not kept.

Column: v1.xml-TABLE_1-Protein
Genes (6): HSF1, SIRT1, HSPD1, HSPA1A, HSPA8, HDAC6
